Paper: PMC8530969
Source: Rummagene, which extracts columns of genes from supplementary tables. Genes are given as human symbols even where the study used another organism, and not in the table's order.

Column: can-21-1526_table_s2_suppst2.xlsx-INTERFERON_ALPHA_RESPONSE-Unnamed_1
Caption: GSEA analysis of mobocertinib and T-DM1 treated tumors versus mobocertinib-only treated tumors Genes involved in "INTERFERON ALPHA RESPONSE", "INFLAMMATORY RESPONSE", "INTERFERON GAMMA RESPONSE", "IL2 STAT5 SIGNALING", "TNFA SIGNALING VIA NFKB" and "IL6 JAK STAT3 SIGNALING" pathways of HALLMARK gene sets  Click here for additional data file
Genes (95): ADAR, B2M, BATF2, BST2, C1S, CASP1, CASP8, CCRL2, CD47, CD74, CMPK2, CMTR1, CNP, CSF1, CXCL10, CXCL11, DDX60, DHX58, EIF2AK2, ELF1, EPSTI1, GBP2, GBP4, GMPR, HELZ2, HERC6, IFI27, IFI30, IFI35, IFI44, IFI44L, IFIH1, IFIT2, IFIT3, IFITM1, IFITM2, IFITM3, IL15, IL4R, IL7, IRF1, IRF2, IRF7, IRF9, ISG15, ISG20, LAMP3, LAP3, LGALS3BP, LPAR6, LY6E, MOV10, MVB12A, MX1, NCOA7, NMI, NUB1, OAS1, OASL, OGFR, PARP12, PARP14, PARP9, PLSCR1, PNPT1, PROCR, PSMA3, PSMB8, PSMB9, PSME1, PSME2, RIPK2, RNF31, RSAD2, RTP4, SAMD9L, SELL, SLC25A28, SP110, STAT2, TAP1, TDRD7, TENT5A, TMEM140, TRAFD1, TRIM14, TRIM21, TRIM25, TRIM26, TRIM5, TXNIP, UBA7, UBE2L6, USP18, WARS1

Column: can-21-1526_table_s2_suppst2.xlsx-INFLAMMATORY_RESPONSE-Unnamed_1
Genes (198): ABCA1, ABI1, ACVR1B, ACVR2A, ADGRE1, ADM, ADORA2B, ADRM1, AHR, APLNR, AQP9, ATP2A2, ATP2B1, ATP2C1, AXL, BDKRB1, BEST1, BST2, BTG2, C3AR1, CALCRL, CCL17, CCL2, CCL20, CCL22, CCL24, CCL5, CCL7, CCR7, CCRL2, CD14, CD40, CD48, CD55, CD69, CD70, CD82, CDKN1A, CHST2, CLEC5A, CMKLR1, CSF1, CSF3, CSF3R, CX3CL1, CXCL10, CXCL11, CXCL6, CXCL9, CXCR6, CYBB, DCBLD2, EBI3, EDN1, EIF2AK2, EMP3, EREG, F3, FFAR2, FPR1, FZD5, GABBR1, GCH1, GNA15, GNAI3, GP1BA, GPC3, GPR132, GPR183, HAS2, HBEGF, HIF1A, HPN, HRH1, ICAM1, ICAM4, ICOSLG, IFITM1, IFNAR1, IFNGR2, IL10, IL10RA, IL12B, IL15, IL15RA, IL18, IL18R1, IL18RAP, IL1A, IL1B, IL1R1, IL2RB, IL4R, IL6, IL7R, INHBA, IRAK2, IRF1, IRF7, ITGA5, ITGB3, ITGB8, KCNA3, KCNJ2, KCNMB2, KIF1B, KLF6, LAMP3, LCK, LCP2, LDLR, LIF, LPAR1, LTA, LY6E, LYN, MARCO, MEFV, MEP1A, MET, MMP14, MSR1, MXD1, MYC, NAMPT, NDP, NFKB1, NFKBIA, NLRP3, NMI, NMUR1, NOD2, NPFFR2, OLR1, OPRK1, OSM, OSMR, P2RX4, P2RX7, P2RY2, PCDH7, PDE4B, PDPN, PIK3R5, PLAUR, PROK2, PSEN1, PTAFR, PTGER2, PTGER4, PTGIR, PTPRE, PVR, RAF1, RASGRP1, RELA, RGS1, RGS16, RHOG, RIPK2, RNF144B, ROS1, RTP4, SCARF1, SCN1B, SELE, SELENOS, SELL, SEMA4D, SERPINE1, SGMS2, SLAMF1, SLC11A2, SLC1A2, SLC28A2, SLC31A1, SLC31A2, SLC4A4, SLC7A1, SLC7A2, SPHK1, SRI, STAB1, TACR1, TACR3, TAPBP, TIMP1, TLR1, TLR2, TLR3, TNFAIP6, TNFRSF1B, TNFRSF9, TNFSF10, TNFSF15, TNFSF9, TPBG, VIP

Column: can-21-1526_table_s2_suppst2.xlsx-INTERFERON_GAMMA_RESPONSE-Unnamed_1
Genes (195): ADAR, APOL6, ARID5B, ARL4A, AUTS2, B2M, BANK1, BATF2, BPGM, BST2, BTG1, C1R, C1S, CASP1, CASP3, CASP4, CASP7, CASP8, CCL2, CCL5, CCL7, CD274, CD38, CD40, CD69, CD74, CD86, CDKN1A, CFB, CFH, CIITA, CMKLR1, CMPK2, CMTR1, CSF2RB, CXCL10, CXCL11, CXCL9, DDX60, DHX58, EIF2AK2, EIF4E3, EPSTI1, FAS, FCGR1A, FGL2, FPR1, GBP4, GBP6, GCH1, GPR18, GZMA, HELZ2, HERC6, HIF1A, HLA-A, HLA-B, HLA-DMA, HLA-DQA1, HLA-DRB1, ICAM1, IDO1, IFI27, IFI30, IFI35, IFI44, IFI44L, IFIH1, IFIT2, IFIT3, IFITM2, IFITM3, IFNAR2, IL10RA, IL15, IL15RA, IL18BP, IL2RB, IL4R, IL6, IL7, IRF1, IRF2, IRF4, IRF5, IRF7, IRF8, IRF9, ISG15, ISG20, ISOC1, ITGB7, JAK2, LAP3, LATS2, LCP2, LGALS3BP, LY6E, LYSMD2, MARCHF1, MTHFD2, MVP, MX1, MYD88, NAMPT, NCOA3, NFKB1, NFKBIA, NLRC5, NMI, NOD1, NUP93, OAS2, OAS3, OASL, OGFR, P2RY14, PARP12, PARP14, PDE4B, PELI1, PFKP, PIM1, PLA2G4A, PLSCR1, PML, PNP, PNPT1, PSMA2, PSMA3, PSMB10, PSMB2, PSMB8, PSMB9, PSME1, PSME2, PTGS2, PTPN1, PTPN2, PTPN6, RAPGEF6, RBCK1, RIGI, RIPK1, RIPK2, RNF213, RNF31, RSAD2, RTP4, SAMD9L, SAMHD1, SECTM1, SELP, SERPING1, SLAMF7, SLC25A28, SOCS1, SOCS3, SOD2, SP110, SPPL2A, SRI, SSPN, ST3GAL5, ST8SIA4, STAT1, STAT2, STAT3, STAT4, TAP1, TAPBP, TDRD7, TMT1B, TNFAIP2, TNFAIP3, TNFAIP6, TNFSF10, TOR1B, TRAFD1, TRIM14, TRIM21, TRIM25, TRIM26, TXNIP, UBE2L6, UPP1, USP18, VAMP5, VAMP8, VCAM1, WARS1, XAF1, XCL1, ZBP1, ZNFX1

Column: can-21-1526_table_s2_suppst2.xlsx-IL2_STAT5_SIGNALING-Unnamed_1
Genes (199): ABCB1, ADAM19, AGER, AHCY, AHNAK, AHR, ALCAM, AMACR, ANXA4, APLP1, ARL4A, BATF, BATF3, BCL2, BCL2L1, BHLHE40, BMP2, BMPR2, CA2, CAPG, CAPN3, CASP3, CCND2, CCND3, CCNE1, CCR4, CD44, CD48, CD79B, CD81, CD83, CD86, CDC42SE2, CDC6, CDCP1, CDKN1C, CISH, CKAP4, COCH, COL6A1, CSF1, CSF2, CST7, CTLA4, CTSZ, CXCL10, CYFIP1, DCPS, DENND5A, DHRS3, DRC1, ECM1, EEF1AKMT1, EMP1, ENO3, ENPP1, EOMES, ETFBKMT, ETV4, F2RL2, FAH, FGL2, FLT3LG, FURIN, GABARAPL1, GADD45B, GALM, GATA1, GBP4, GLIPR2, GPR65, GPR83, GPX4, GSTO1, GUCY1B1, HIPK2, HK2, HOPX, HUWE1, HYCC2, ICOS, IFITM3, IFNGR1, IGF1R, IGF2R, IKZF2, IKZF4, IL10, IL10RA, IL13, IL18R1, IL1R2, IL2RA, IL2RB, IL33R, IL3RA, IL4R, IRF4, IRF6, IRF8, ITGA6, ITGAE, ITGAV, ITIH5, KLF6, LCLAT1, LIF, LRIG1, LRRC8C, LTB, MAFF, MAP3K8, MAP6, MAPKAPK2, MUC1, MXD1, MYC, MYO1C, MYO1E, NCOA3, NCS1, NDRG1, NFIL3, NFKBIZ, NOP2, NRP1, NT5E, ODC1, P2RX4, P4HA1, PDCD2L, PENK, PHLDA1, PHTF2, PIM1, PLAGL1, PLEC, PLIN2, PLPP1, PLSCR1, PNP, POU2F1, PRAF2, PRKCH, PRNP, PTCH1, PTGER2, PTH1R, PTRH2, PUS1, RABGAP1L, RGS16, RHOB, RHOH, RNH1, RORA, RRAGD, S100A1, SCN9A, SELL, SELP, SERPINB6, SERPINC1, SH3BGRL2, SHE, SLC1A5, SLC29A2, SLC2A3, SLC39A8, SMPDL3A, SNX14, SNX9, SOCS1, SOCS2, SPP1, SPRED2, SPRY4, ST3GAL4, SWAP70, SYNGR2, SYT11, TGM2, TIAM1, TLR7, TNFRSF18, TNFRSF1B, TNFRSF21, TNFRSF4, TNFRSF8, TNFRSF9, TNFSF10, TNFSF11, TRAF1, TTC39B, TWSG1, UCK2, UMPS, WLS, XBP1

Column: can-21-1526_table_s2_suppst2.xlsx-TNFA_SIGNALING_VIA_NFKB-Unnamed_1
Genes (198): ABCA1, ACKR3, AREG, ATF3, ATP2B1, B4GALT1, B4GALT5, BCL2A1, BCL3, BCL6, BHLHE40, BIRC2, BIRC3, BMP2, BTG1, BTG2, BTG3, CCL2, CCL20, CCL5, CCN1, CCND1, CCNL1, CCRL2, CD44, CD69, CD80, CD83, CDKN1A, CEBPB, CEBPD, CFLAR, CLCF1, CSF1, CSF2, CXCL1, CXCL10, CXCL11, CXCL2, CXCL3, CXCL6, DENND5A, DNAJB4, DRAM1, DUSP1, DUSP2, DUSP4, DUSP5, EDN1, EFNA1, EGR1, EGR2, EGR3, EHD1, EIF1, ETS2, F2RL1, F3, FJX1, FOS, FOSB, FOSL1, FOSL2, FUT4, G0S2, GADD45A, GADD45B, GCH1, GEM, GFPT2, GPR183, HBEGF, HES1, ICAM1, ICOSLG, ID2, IER2, IER3, IER5, IFIH1, IFIT2, IFNGR2, IL12B, IL15RA, IL18, IL1A, IL1B, IL23A, IL6, IL6ST, IL7R, INHBA, IRF1, IRS2, JAG1, JUN, JUNB, KDM6B, KLF10, KLF2, KLF4, KLF6, KLF9, KYNU, LAMB3, LDLR, LIF, LITAF, MAFF, MAP2K3, MAP3K8, MARCKS, MCL1, MSC, MXD1, MYC, NAMPT, NFAT5, NFE2L2, NFIL3, NFKB1, NFKB2, NFKBIA, NFKBIE, NINJ1, NR4A1, NR4A2, NR4A3, OLR1, PANX1, PDE4B, PDLIM5, PER1, PFKFB3, PHLDA1, PHLDA2, PLAU, PLAUR, PLEK, PLK2, PLPP3, PMEPA1, PNRC1, PPP1R15A, PTGER4, PTGS2, PTPRE, PTX3, RCAN1, REL, RELA, RELB, RHOB, RIGI, RIPK2, RNF19B, SAT1, SDC4, SERPINB2, SERPINB8, SERPINE1, SGK1, SLC16A6, SLC2A3, SLC2A6, SMAD3, SNN, SOCS3, SOD2, SPHK1, SPSB1, SQSTM1, STAT5A, TANK, TAP1, TGIF1, TIPARP, TLR2, TNC, TNF, TNFAIP2, TNFAIP3, TNFAIP6, TNFAIP8, TNFRSF9, TNFSF9, TNIP1, TNIP2, TRAF1, TRIB1, TRIP10, TSC22D1, TUBB2A, VEGFA, YRDC, ZBTB10, ZC3H12A, ZFP36

Column: can-21-1526_table_s2_suppst2.xlsx-IL6_JAK_STAT3_SIGNALING-Unnamed_1
Genes (87): A2M, ACVR1B, ACVRL1, BAK1, CBL, CCL7, CCR1, CD14, CD36, CD38, CD44, CD9, CNTFR, CRLF2, CSF1, CSF2, CSF2RA, CSF2RB, CSF3R, CXCL1, CXCL10, CXCL11, CXCL13, CXCL3, CXCL9, DNTT, EBI3, FAS, GRB2, HAX1, HMOX1, IFNAR1, IFNGR1, IFNGR2, IL10RB, IL12RB1, IL13RA1, IL15RA, IL17RA, IL17RB, IL18R1, IL1B, IL1R1, IL1R2, IL2RA, IL2RG, IL3RA, IL4R, IL6, IL6ST, IL7, IL9R, INHBE, IRF1, IRF9, ITGA4, ITGB3, JUN, LEPR, LTB, LTBR, MAP3K8, MYD88, OSMR, PDGFC, PF4, PIK3R5, PIM1, PLA2G2A, PTPN1, PTPN11, PTPN2, REG1A, SOCS1, SOCS3, STAM2, STAT1, STAT2, STAT3, TGFB1, TLR2, TNF, TNFRSF12A, TNFRSF1A, TNFRSF1B, TNFRSF21, TYK2

Column: can-21-1526_table_s1_suppst1.xlsx-G2M_CHECKPOINT-Unnamed_1
Caption: GSEA analysis of mobocertinib acquired resistant tumors versus response tumors Genes involved in "G2M CHECKPOINT", "MITOTIC SPINDLE" and "MTORC1 SIGNALING" pathways of HALLMARK gene sets  Click here for additional data file
Genes (196): ABL1, AMD1, ARID4A, ATF5, ATRX, AURKA, AURKB, BARD1, BCL3, BIRC5, BRCA2, BUB1, BUB3, CASP8AP2, CBX1, CCNA2, CCNB2, CCND1, CCNF, CCNT1, CDC20, CDC25A, CDC25B, CDC27, CDC45, CDC6, CDC7, CDK1, CDK4, CDKN1B, CDKN2C, CDKN3, CENPA, CENPE, CENPF, CHAF1A, CHEK1, CHMP1A, CKS1B, CKS2, CTCF, CUL1, CUL3, CUL4A, CUL5, DBF4, DDX39A, DKC1, DMD, DR1, DTYMK, E2F1, E2F2, E2F3, E2F4, EFNA5, EGF, ESPL1, EWSR1, EXO1, EZH2, FANCC, FBXO5, FOXN3, G3BP1, GINS2, GSPT1, H2AX, H2AZ1, H2AZ2, HIF1A, HIRA, HMGA1, HMGB3, HMGN2, HMMR, HNRNPD, HNRNPU, HOXC10, HSPA8, HUS1, ILF3, INCENP, JPT1, KATNA1, KIF11, KIF15, KIF20B, KIF22, KIF23, KIF2C, KIF4A, KIF5B, KMT5A, KNL1, KPNA2, KPNB1, LBR, LIG3, LMNB1, MAD2L1, MAP3K20, MAPK14, MARCKS, MCM2, MCM3, MCM5, MCM6, MEIS1, MEIS2, MKI67, MNAT1, MTF2, MYBL2, MYC, NASP, NDC80, NEK2, NOLC1, NOTCH2, NSD2, NUCLEOLIN, NUMA1, NUP50, NUP98, NUSAP1, ODC1, ODF2, ORC5, ORC6, PAFAH1B1, PBK, PDS5B, PLK1, PLK4, PML, POLA2, POLE, POLQ, PRC1, PRIM2, PRMT5, PRP4K, PTTG1, PURA, RACGAP1, RAD21, RAD23B, RAD54L, RASAL2, RBL1, RPA2, RPS6KA5, SAP30, SFPQ, SLC12A2, SLC38A1, SLC7A1, SLC7A5, SMAD3, SMARCC1, SMC1A, SMC2, SMC4, SNRPD1, SQLE, SRSF1, SRSF10, SRSF2, SS18, STAG1, STIL, STMN1, SUV39H1, SYNCRIP, TACC3, TENT4A, TFDP1, TGFB1, TLE3, TMPO, TNPO2, TOP1, TOP2A, TPX2, TRA2B, TRAIP, TROAP, TTK, UBE2C, UBE2S, UCK2, UPF1, WRN, XPO1, YTHDC1

Column: can-21-1526_table_s1_suppst1.xlsx-MITOTIC_SPINDLE-Unnamed_1
Genes (199): ABI1, ABL1, ABR, ACTN4, AKAP13, ALMS1, ALS2, ANLN, APC, ARAP3, ARF6, ARFGEF1, ARFIP2, ARHGAP10, ARHGAP27, ARHGAP29, ARHGAP4, ARHGAP5, ARHGDIA, ARHGEF11, ARHGEF12, ARHGEF2, ARHGEF3, ARHGEF7, ARL8A, ATG4B, AURKA, BCAR1, BCL2L11, BCR, BIN1, BIRC5, BRCA2, BUB1, CAPZB, CCDC88A, CCNB2, CD2AP, CDC27, CDC42, CDC42BPA, CDC42EP1, CDC42EP2, CDC42EP4, CDK1, CDK5RAP2, CENPE, CENPF, CEP131, CEP192, CEP250, CEP57, CEP72, CKAP5, CLASP1, CLIP1, CLIP2, CNTRL, CNTROB, CPAP, CSNK1D, CTTN, CYTH2, DLG1, DLGAP5, DOCK2, DOCK4, DST, DYNC1H1, DYNLL2, ECT2, EPB41, EPB41L2, ESPL1, EZR, FARP1, FBXO5, FGD4, FGD6, FLNA, FLNB, FSCN1, GEMIN4, GSN, HDAC6, HOOK3, INCENP, ITSN1, KATNA1, KATNB1, KIF11, KIF15, KIF1B, KIF20B, KIF22, KIF23, KIF2C, KIF3B, KIF3C, KIF4A, KIF5B, KIFAP3, KLC1, KNTC1, KPTN, LATS1, LLGL1, LMNB1, LRPPRC, MAP1S, MAP3K11, MAPRE1, MARCKS, MARK4, MID1, MID1IP1, MYH10, MYH9, MYO1E, MYO9B, NCK1, NCK2, NDC80, NEDD9, NEK2, NET1, NF1, NIN, NOTCH2, NUMA1, NUSAP1, OPHN1, PAFAH1B1, PALLD, PCGF5, PCM1, PCNT, PDLIM5, PIF1, PKD2, PLEKHG2, PLK1, PPP4R2, PRC1, PREX1, PXN, RAB3GAP1, RABGAP1, RACGAP1, RALBP1, RANBP9, RAPGEF5, RAPGEF6, RASA1, RASA2, RASAL2, RFC1, RHOF, RHOT2, RICTOR, ROCK1, SAC3D1, SASS6, SEPTIN9, SHROOM1, SHROOM2, SMC1A, SMC3, SMC4, SORBS2, SOS1, SPTAN1, SPTBN1, SSH2, STAU1, STK38L, SUN2, SYNPO, TAOK2, TBCD, TIAM1, TLK1, TOP2A, TPX2, TRIO, TSC1, TTK, TUBA4A, TUBD1, TUBGCP2, TUBGCP3, TUBGCP5, TUBGCP6, UXT, VCL, WASF1, WASF2, WASL, YWHAE

Column: can-21-1526_table_s1_suppst1.xlsx-MTORC1_SIGNALING-Unnamed_1
Genes (199): ABCF2, ACACA, ACLY, ACSL3, ACTR2, ACTR3, ADD3, ADIPOR2, AK4, ALDOA, ARPC5L, ASNS, ATP2A2, ATP5MC1, ATP6V1D, AURKA, BCAT1, BHLHE40, BTG2, BUB1, CACYBP, CALR, CANX, CCNF, CCNG1, CCT6A, CD9, CDC25A, CDKN1A, CFP, COPS5, CORO1A, CTH, CTSC, CXCR4, CYB5B, CYP51A1, DAPP1, DDIT3, DDIT4, DDX39A, DHCR24, DHCR7, EBP, EDEM1, EEF1E1, EGLN3, EIF2S2, ELOVL5, ELOVL6, ENO1, EPRS1, ERO1A, ETF1, FADS1, FADS2, FDXR, FGL2, FKBP2, G6PD, GAPDH, GBE1, GCLC, GGA2, GLA, GLRX, GMPS, GOT1, GPI, GSK3B, GSR, GTF2H1, HK2, HMBS, HMGCR, HMGCS1, HPRT1, HSP90B1, HSPA4, HSPA5, HSPA9, HSPD1, HSPE1, IDH1, IDI1, IFI30, IFRD1, IGFBP5, IMMT, INSIG1, ITGB2, LDHA, LDLR, LGMN, LTA4H, M6PR, MAP2K3, MCM2, MCM4, ME1, MLLT11, MTHFD2, MTHFD2L, NAMPT, NFIL3, NFKBIB, NFYC, NHERF1, NIBAN1, NMT1, NUFIP1, NUP205, NUPR1, P4HA1, PDAP1, PDK1, PFKL, PGK1, PGM1, PHGDH, PIK3R3, PITPNB, PLK1, PLOD2, PNO1, PNP, POLR3G, PPA1, PPIA, PPP1R15A, PRDX1, PSAT1, PSMA3, PSMA4, PSMB5, PSMC2, PSMC4, PSMC6, PSMD12, PSMD13, PSMD14, PSME3, PSMG1, PSPH, QDPR, RAB1A, RDH11, RIT1, RPA1, RPN1, RRM2, RRP9, SC5D, SCD, SDF2L1, SEC11A, SERP1, SERPINH1, SHMT2, SKAP2, SLA, SLC1A4, SLC1A5, SLC2A1, SLC2A3, SLC37A4, SLC6A6, SLC7A11, SLC7A5, SORD, SQLE, SQSTM1, SRD5A1, SSR1, STARD4, STC1, STIP1, SYTL2, TBK1, TCEA1, TES, TFRC, TM7SF2, TMEM97, TOMM40, TPI1, TRIB3, TUBA4A, TUBG1, TXNRD1, UBE2D3, UCHL5, UFM1, UNG, USO1, VLDLR, WARS1, XBP1, YKT6
